Source: Rummagene, which extracts columns of genes from supplementary tables. Genes are given as human symbols even where the study used another organism, and not in the table's order.

Genes (7): WASF1 CYSLTR1 VCAN FCAR TAB3 LGALS3 UBE2V1
Column: 97320630014408.nxml--Gene
Caption: direction of designing drugs for inhibiting these putative targets. The details are given in **Table 1**  Putative targets for SCD with known function, structure and protein modelsLGALS3CYSLTR1WASF1VCANFCARUBE2V1TAB3

Paper: PMC6143353
